Gene lists read by software from the paper's tables and supplementary files (Rummagene). Names were converted to human gene symbols, whatever the organism studied; row order is not kept.

Genes (6): CHI3L1, GAP43, GFAP, IL6, SNAP25, SYT1
Column: 41380_2025_2961_MOESM1_ESM.docx-1-1

Paper: PMC12240798
